Gene lists read by software from the paper's tables and supplementary files (Rummagene). Names were converted to human gene symbols, whatever the organism studied; row order is not kept.

Genes (435): ABCA12 ABCA13 ABHD12 ABI3BP ACAN ACIN1 ACP6 ACVR1C ADAMTS13 ADAMTSL3 ADCY10 ADGB AGBL2 AHSA1 AKAP1 AKAP3 ALOX12 ALPK2 AMTN ANGPTL2 ANKS3 ANXA13 AP1B1 AP5B1 APC APOB APOL4 ARFGAP3 ARHGAP28 ARHGEF25 ARHGEF28 ARPP21 ARSG ASPRV1 ASXL3 ATG10 ATP1A4 ATP2A3 B4GALT5 BPIFB6 BTBD16 C10orf120 C10orf53 C2CD3 C3orf85 C5 C5orf46 C7orf57 C8G CACNA1D CACNA1E CACNA1S CAMK2G CAPN13 CASP5 CC2D2B CCDC171 CCDC50 CD207 CD300E CD4 CDH5 CDH6 CDHR2 CEP112 CFAP157 CHRNA2 CIB4 COL11A1 COL14A1 COMT COPE COPS3 COQ8A COX10 CPAMD8 CPSF6 CPT1B CPT2 CR1L CRACR2A CRB3 CRNKL1 CRYGD CSMD1 CSTA CTR9 CTSF CWC27 CYP11B1 CYP24A1 CYYR1 DENND3 DMGDH DMXL1 DNAAF1 DNAH11 DNAH14 DNAH9 DNAJA4 DNAJC13 DNHD1 DOC2A DOCK2 DOCK5 DPPA4 DRC11L DSC1 DSG1 DST DTX3L EBF2 ECM2 EDNRB EFCAB8 EFR3A EFR3B EIF2AK1 ELSPBP1 ENO3 ENO4 EPHA3 EPHB1 ERICH6B ERLIN1 ESRP1 EXO1 FAIM FAM194C FANCA FAT1 FCRL3 FCRL4 FER1L6 FLRT3 FMNL2 FRAS1 FRY FSHR FZD6 GABRG3 GAL3ST4 GATA5 GDPD5 GINS1 GLP1R GORAB GPNMB GPR78 GRIN2B GRIP2 GRK4 GSDMB GSDMC GSG1L GZF1 HASPIN HCAR3 HDHD5 HEATR5A HECTD1 HK2 HMCN1 HSD17B4 HSPB8 HTR2A IFIT5 IGF1R IGFN1 IGSF9B IKZF3 IL24 INSYN2A INSYN2B INTS8 ITPR2 KALRN KANK4 KANSL2 KCNA1 KCNS1 KDM3B KDM4C KIAA0753 KIAA1549L KIAA1614 KIAA1755 KIF15 KLHL6 KPNA7 KRT27 KRT75 KRT77 KRT78 KRTAP27-1 L3HYPDH LAMA1 LAMC1 LASP1 LBP LDLR LGI1 LGI2 LHCGR LINS1 LRRC38 LRRC71 LRRD1 LSS LTBP1 LXN LY6H LYSMD3 MAML3 MARCHF1 MFSD6 MMACHC MPPED1 MROH2A MTAP MTHFD1 MYBPC1 MYCBPAP MYH11 MYH2 MYO1H MYO7A MYOM2 MYOM3 MYPN MYRIP NAT2 NBEAL2 NCAPG NDE1 NDNF NDST1 NEK2 NEK9 NIN NLRP8 NPY NTN4 OBSCN OPA1 OR10P1 OR10R2 OR13C5 OR13D1 OR1A1 OR1N1 OR2V2 OR3A3 OR4C16 OR4X1 OR51B5 OR51S1 OR5AU1 OR6P1 OSBPL7 OVCH1 P2RY2 PACSIN2 PADI4 PALM2AKAP2 PANK1 PARD3B PARP10 PARVB PATJ PCDH12 PCK1 PDGFRL PFAS PIGZ PKHD1 PKHD1L1 PLA2G4F PLCB2 PLCG1 PLD1 PLEKHG2 PLEKHG7 PLG PLIN3 PM20D1 PMFBP1 PNPLA1 POLR1B POLR1D PPP1R36 PRKCB PROK1 PRPF18 PRPH2 PRPS1L1 PRRC2B PRUNE2 PSG11 PTER PTK2B RAB2A RABEP1 RAI14 RAPGEF5 RB1CC1 RBM23 RBM5 RFT1 RFWD3 RHBG RICTOR RIPK4 RNF139 RPGRIP1 RXFP2 SACK1B SALL1 SAMM50 SART1 SCARB1 SEC14L3 SFRP4 SH2D7 SH3BP4 SH3TC2 SHB SLC14A1 SLC14A2 SLC15A4 SLC1A1 SLC22A10 SLC23A2 SLC25A26 SLC25A39 SLC36A2 SLC52A3 SLC5A10 SLC60A1 SLC7A6OS SLC7A8 SLC9A4 SLCO1B1 SMC1B SMYD4 SNAPC4 SNED1 SNX13 SNX31 SP110 SPAG17 SPATA2 SPATA31E1 SPEF2 SPINT3 SPMIP4 SPTA1 SPTBN5 SQSTM1 SSTR4 STON1 STPG2 SUMF1 SVIL SYNE1 SYNM TAF3 TAF5L TARBP1 TBCD TCP11L1 TCTN2 TECTA TEDDM1 TGFBR3 TGM4 TIMELESS TLR2 TM7SF2 TMC4 TMEM270 TMEM72 TNFRSF11A TNIP2 TNNC2 TNS1 TOPAZ1 TRIB3 TRIM2 TRIM45 TRIM58 TRPA1 TRPM1 TRPM3 TRPV3 TRUB1 TTC19 TTF2 UBA3 UBE2T UBE2Z UBR4 UGT1A6 ULK3 UPB1 URB2 URGCP USP36 USPL1 VPS33B WBP2NL WDFY4 WDR64 WFDC8 WFS1 WWOX XKR5 XPO7 ZC2HC1C ZC3H6 ZC3HAV1 ZC3HC1 ZDBF2 ZFYVE28 ZIM3 ZNF45 ZNF468 ZNF490 ZNF568 ZNF609 ZNF710 ZNF761 ZNF79 ZNRF4 ZSWIM3
Column: mmc4.xlsx-supp_Table2-Unnamed_1
Caption: Supplementary material

Paper: PMC10568302
